Paper: PMC7655926
Gene lists read by software from the paper's tables and supplementary files (Rummagene). Names were converted to human gene symbols, whatever the organism studied; row order is not kept.

Column: fonc-10-577420.nxml--Unnamed_0
Caption: In **Table 2**  Preclinical and clinical studies with main drugs evaluated to target the altered lipid metabolism in cancerFASNACLYACC1/2SCD1CPT1ASREBPLXRACAT1CD36HMGCRMAGLPTGS2PPARGFABP4
Genes (56): PTGS2, AGPAT3, ACACB, ACSL6, ACSL3, ABCG1, HMGCS2, ACAT1, LPIN2, HMGCS1, ABCG8, FASN, NR1H2, PLIN3, DGAT2, DGAT1, ACLY, PLIN4, LDLR, ACSL4, ACSL5, SREBF1, DEGS1, AGPAT2, PLIN5, NR1H3, GPAM, HMGCR, AGPAT4, PTGS1, GPAT2, PLIN1, ACSL1, SREBF2, ABCG4, ABCA1, FADS2, CPT1A, AGPAT1, CPT1B, ACACA, FADS3, SCD, GPAT3, AGPAT5, ACAT2, FADS1, LPIN1, CD36, ABCG5, LPIN3, CPT1C, GPAT4, DEGS2, PLIN2, FADS6

Column: fonc-10-577420.nxml--Target
Caption: In **Table 2**  Preclinical and clinical studies with main drugs evaluated to target the altered lipid metabolism in cancerFASNACLYACC1/2SCD1CPT1ASREBPLXRACAT1CD36HMGCRMAGLPTGS2PPARGFABP4
Genes (11): ACAT1, ACLY, HMGCR, FABP4, SCD, CD36, FASN, CPT1A, PTGS2, PPARG, MGLL
